Paper: PMC9313499 (part 1 of 3)
Source: Rummagene, which extracts columns of genes from supplementary tables. Genes are given as human symbols even where the study used another organism, and not in the table's order.

Column: ADVS-9-2105909-s002.xlsx-Table_S3_for_Figure_3b-Table_S3_Gene_expression_levels_relative_to_RPL13A_for_different_microtissues_on_Day_56
Caption: much higher collagen type II (COL2) and aggrecan (ACAN) expression (Figure 2e; and Table **S2**)  Supplemental Table 1  Click here for additional data file
Genes (5): BGLAP, ACAN, TNC, LEP, ADIPOQ

Column: ADVS-9-2105909-s002.xlsx-Table_S4_all_DEGs-Table_S4_All_DEGs_for_each_tissue_component_of_the_inflamed_miniJoint_treating_SFT_with_10ng_ml_IL-1b_as_compared_to_the_healthy_control
Caption: much higher collagen type II (COL2) and aggrecan (ACAN) expression (Figure 2e; and Table **S2**)  Supplemental Table 1  Click here for additional data file
Genes (575): C9orf153, HDGFL1, ALDH1A2, IL18RAP, FLRT1, TLE5, ANGPTL2, QTGAL, AGPAT2, RASA1, PRSS48, PCDH1, CCDC152, USP7, RPL32, HNRNPH2, CMSS1, TFAM, DAAM2, SLC2A3, EMX1, PFN4, CYBB, CCND1, CIB1, TMEM165, RPL19, ZNF536, TAS2R38, GFOD2, FRG2B, SPEF2, CENATAC, HSP90B1, ADH1B, MMADHC, RNPS1, IRX2, UGT2A3, ZDBF2, IL17A, NKRF, MYDGF, GDE1, CBX8, OR6B3, RBM10, POLG, PLIN4, RASD1, TRIB3, SERAC1, TBX21, TMEM140, PNISR, TPSB2, TKTL1, BOD1L2, ACP5, OPRD1, RPN1, RAD17, GDPD4, CDHR5, HNRNPA1L2, MYO1G, ZFAND4, ZNF221, CST9, PGAM4, SERPINA5, HSPD1, RAB9B, AVPR1A, CFAP73, SERPING1, MT1X, FGF6, LIX1, EIF4B, CCDC200, FHIP2A, POLR2H, PCDHA1, RGPD1, C16orf96, CEBPZ, FAM3A, POLR2L, TRO, CCDC9, UBL4B, ARG2, NTAQ1, UNC119B, POLR3H, BRD1, AKR1C1, PPP4R4, SHISAL2A, PSMA7, OR5M11, TEFM, SLC9A3, MTERF4, FCGRT, RNF6, NUBP1, ZNF625, MXD3, HSD17B2, SP5, CXCL10, PTGER2, IGFBP4, HSPA8, SNAP25, ZNF280D, LHFPL2, TNFSF4, NTSR1, B3GNT4, RPL23, PTPN21, C11orf24, ARSJ, TUBGCP3, UQCC6, CD74, KLHL1, MOB2, LMAN2, GNA15, ADH5, DACH2, PGK1, PPP2R3C, GPC1, STX17, GALK2, OR11H4, P2RY1, PPDPF, EVX1, GDF9, RPSA2, SMARCAD1, OR2T33, ADIPOQ, CARD8, ASB16, SLC29A3, KIF14, FKTN, LIMD2, CFAP126, METTL5, FCMR, RNF186, PIERCE2, FRMD6, SNPH, DDTL, TSPYL4, H2BC12, CTSK, EPPK1, COMMD9, RXFP4, CYP1B1, GCFC2, LOC728392, EEF1A1, IL17RC, PBK, SYNJ1, GUCY1A1, FZD4, SPIN2A, SKOR2, ASZ1, AQP7, PIP5KL1, GLIPR1, WNT3A, HDIP1, C22orf15, DGKI, HDAC10, FUZ, TCP1, OR1L3, SNORC, NAV3, COMMD7, PCYT2, OTULINL, RABGGTA, MALT1, PNPLA2, PRR30, CYYR1, IQCC, MBNL2, MTX1, MRPL55, HLX, PRELP, LRRC57, DCAF10, UBE2Q2, ADH1C, EPS8L2, DYNLT4, CCL7, CX3CL1, SYTL4, CLINT1, ARHGEF16, PRAG1, ARHGAP21, SOCS5, ACAP3, SPNS2, MYOD1, GPALPP1, TTC29, ANKRD18B, HADH, FTL, ATP5F1A, TLCD3B, TRIM10, GABRA1, OR51L1, CFAP43, CTRB2, CCDC102A, CDK6, ASB18, FBXO36, PRDX1, DOHH, G0S2, SPARC, CARD9, QRFPR, HSPB7, SPICE1, TKT, ANKDD1A, P2RY10, SSC5D, SNX20, GSTCD, TAF9B, PRPF4, TPR, B9D1, SNX11, IL17F, CTSD, ZNF728, MOGAT1, ABCB11, CCNH, RHBDL1, BRAT1, KRTCAP3, EEF1E1, ADAMTS8, DGAT1, VCPIP1, L2HGDH, PDCD2, CORO1B, EBLN2, RBMXL1, CDKN2C, GJD3, OR5D16, DPPA5, PARP15, EIF1AX, CEP95, GPATCH4, YDJC, MEX3B, NLN, IZUMO3, TUFM, EEF2, FCHSD1, CRAT, TMCO5A, FTH1, SQSTM1, STX1B, PSAP, COA6, SETSIP, PHF10, SLTM, RPL14, ANP32B, KIFC1, MLNR, ANKRD36, GABPA, RNF25, GPR62, NOCT, CIMIP2A, NPIPB11, RPAIN, SLC46A1, GEMIN8, F9, COX20, EMILIN3, EBPL, NEFM, SULT6B1, FBXO8, ACTB, PEX1, BIRC7, INSIG1, MRGPRG, FAM161A, RPL35A, COMP, PRKAB2, REEP5, VEGFD, HMGCS1, ZDHHC24, GIMD1, NEUROG1, DDX31, NARS2, FBXO34, SHOX2, ELOVL1, RAB5C, RPS15, RABGEF1, CHST12, UBE2D1, AFM, GTPBP6, MGST1, VEGFA, FABP4, FUT7, GPX8, HAPLN2, BMAL2, MANBAL, PLEKHD1, RACK1, CCL4L2, SOD2, OGN, TRIM40, NOXA1, TXNL1, NKAIN4, IDI2, SNTB1, LPXN, CALCRL, PLIN1, RBBP4, GNLY, PLAC8, TCF12, NOP10, HABP2, PTMA, PTPN23, FN1, ZFP36L2, DIO3, BAG3, ZC3H11D, HTR1F, JRKL, ZNF790, VSX2, TP53BP2, SPHK2, ALKBH1, TAS2R5, GTF2E1, MC1R, ANKRD37, CTSO, MRGPRD, EPM2AIP1, HLA-G, PYHIN1, DHX9, SPATA31E1, THAP8, HOXD12, SLC35F3, LDOC1, EQTN, ULK3, ADGRB2, HSPB6, SMLR1, POU4F2, SOHLH2, PARP6, SRM, TMEM40, CYP3A4, VASN, DNASE2B, GULP1, RPL34, RMND1, HIF1A, RPL37, DHH, ALDH3A1, SOX14, RABAC1, ELOVL5, XRN2, UQCC3, C1orf54, CACNA1H, KCNA3, TMEM255A, RPL13A, HMGA2, MAMDC2, P3H3, MAPK8IP2, PAK5, LPL, ZNF852, NIPAL1, ANAPC2, GYPC, STOM, C7, FFAR2, MSH6, SLC30A1, BCL9L, SPINK1, TUBB6, C1orf115, MAFB, IRAK4, CHCHD10, ZMYND15, SYNDIG1, IHH, SRPRA, REP15, MTREX, OR10AD1, RPL13, PCDHB2, RXFP3, TRPC6, CRYAB, PPP1R9B, ADTRP, SS18, MGAT4A, KRR1, FASN, OR8D2, CCN2, GFM2, CANX, CDK5, RAB17, RSPH6A, PRKCD, SMCHD1, ZNHIT6, OR8B8, KLHL25, IQANK1, CTU1, GBX2, WDPCP, TMEM268, SALL4, SLC25A46, TMEM9B, SNX22, FGF5, LYNX1, ZC2HC1A, EIF4EBP3, WDR1, SEC14L2, USF2, IDH1, ZWINT, JMJD8, DEFB115, KIAA0825, PCK1, LMTK3, POU3F1, ADIRF, PPA2, TMEM123, MSH2, RFLNB, CEP162, TXK, ZNF22, SMIM29, FBLN7, KCMF1, ISLR2, ADGRL4, HDAC5, GMFG, RFC1, APOM, NAGLU, PCDHGB1, ITM2B, VIM, FGFRL1, GSPT2, RUFY2, IGFBP7, ZBTB25, IL31RA, TIMM50, MPC2, NIPAL3, NR1H3, BBIP1, RBM4B, TRMT112, SHFL, N4BP3, NTN1, NT5DC2, LRRC24, SLC6A6, NCEH1, TMEM259, TIMM23, HLF, ADK, CYB5A, HS3ST6, SFR1, C9orf40, ADAT2, WFDC10B, SLC33A1, LSMEM2, CHID1, AOPEP, BTBD1, RASGRP3, STUB1, KLHDC1, GLDN, NTN5

Column: ADVS-9-2105909-s002.xlsx-Table_S4_all_DEGs-Unnamed_5
Caption: much higher collagen type II (COL2) and aggrecan (ACAN) expression (Figure 2e; and Table **S2**)  Supplemental Table 1  Click here for additional data file
Genes (1405): PPP2R5A, MAPK11, DCN, CCDC63, BAG3, PGRMC1, PSAP, TMEM207, GJD3, SMYD2, FTH1, PIGT, ADHFE1, HCRTR2, ZNF428, EHMT1, MRPL49, MYL7, INSIG1, CNTD1, CERT1, INTS11, EDARADD, CTSA, LOXL1, H1-10, VASH2, SLC9B2, JHY, FBXW4, FAM170A, IGF2BP2, ZNF878, ZC3H12A, VEZT, ACTBL2, P4HB, ERVH48-1, SRSF12, TEX10, HEATR3, PEX5, HSPB1, MYL5, STRADB, LRRC37A, MCEE, CD8B, AKR1C1, ANXA5, RHOH, PSG3, TTC1, TLCD3A, SOD2, TBC1D9, IQCF1, TPM2, SAMHD1, ALDH9A1, CATSPER2, SI, BANF2, ACP3, SNRPF, KLRF2, TRIM61, TMEM97, GCFC2, MNS1, MME, ERGIC3, ASB16, HMHB1, OVOL1, SIRPA, UBXN6, C1D, DUSP28, CPNE9, LRRC37A2, AGTRAP, ATP6V1A, ODC1, CHD7, NUDT6, NALCN, CXCL12, SYTL5, COMMD7, KDELR2, SQSTM1, GUSB, LDHD, CHCHD4, TST, MZT2A, OR51A4, FNIP1, IL33R, DNAAF10, FLII, EPAS1, TMEM50B, IL4I1, CCR7, PPIA, SLC28A2, TCP1, UFSP2, CISD3, SHMT2, NCAPH2, BDKRB2, ADAMTS7, RAPGEFL1, FABP7, DNAAF8, NAA16, RCAN1, GLIS3, MCHR2, OR52B4, GPR137, CCNF, UBB, SLC25A28, SMCO3, PLEKHA4, ZNF277, AGBL5, TAF7L, TMEM209, PTX3, TRIP11, TAF1L, WDR77, UBA5, KIF3A, INTS2, NUDT16, GGACT, METTL5, TCP11, KLK12, NPIPB11, HIF1A, COA1, HSF1, PDIA6, ERMARD, FAF1, PRDX5, GHR, TSHR, PSMB1, TIMP2, PNRC1, PRAMEF20, RGS16, KLHL11, PLEK, LIF, MTRFR, MT1E, CD47, MFAP4, CSTB, CHST9, SIAH3, POLR3A, ITGB1, ITGBL1, TMEM278, ERVFRD-1, ACO1, CDH15, RPL10, CNOT2, CLEC3B, MROH9, FAS, SSR3, EVA1B, SGPP2, SEC62, TLX3, LGI4, GFI1, ASB12, C19orf44, PDE10A, RBPMS, CAND1, IMMP1L, ANGPTL1, LINGO2, ACTB, BYSL, ZSCAN16, APOE, RAD18, UGT1A8, ANKRD33, YIPF3, TESK1, CTSD, TFB1M, POLR2M, PITX3, CCDC122, SCARB2, CLU, GPNMB, ZKSCAN5, ST3GAL6, ALPK1, USP9X, NLRP7, FOXN2, BRD3OS, TAGLN2, MON1A, ANO2, ITPR3, ACOT13, NPFFR2, HAUS6, CCDC30, JUN, NME9, ELOA, APLN, PEA15, TRIM8, PTPN1, RIPK4, CCDC25, POLI, OGFRL1, PRICKLE4, MRGPRG, FAM151A, ARHGEF1, PRR36, GPATCH4, FZD3, GEMIN7, PTK2, B9D1, JMJD8, GON7, TTYH3, C2orf81, GSTM5, XYLB, TXLNB, CIAO1, SSU72, RNF114, CLVS1, SH3BP2, LRRC63, C11orf86, EME1, WDR38, CORO2B, SLC7A10, SOD3, ALPI, U2AF2, CCDC112, MRAP, WRN, YBX1, GFPT2, TRIM64C, AQP4, DNASE1L2, LIMK1, BMP6, NTPCR, ZNF844, GJC1, GABPB1, NUAK2, ID2, SREK1, GRIA4, TCEAL9, GOLGA7B, GID8, LIN37, CYBA, HSD17B13, CTDSP1, LUM, RAB10, PADI4, DSTYK, TUBB4B, MAGEE1, TMEM68, PRPF40B, CLIC4, EDA2R, GINS1, KLF17, EFHD2, SLC39A10, MXD3, FZD1, PABPC3, IGFBP5, TPM4, CFAP251, ADAM22, SPPL3, ZFP62, PIK3C2A, THBS2, IGF2BP3, SCG3, FANCL, MSN, SNRNP35, TNIP1, SLC15A3, ARHGAP28, ADGRL4, CCDC43, PTGES, SPRY4, MIA3, NTMT1, KIAA1143, PLOD2, ACSL1, WDR73, RPAIN, TNC, TONSL, GNA13, PPP1R21, MYBPC2, CAV2, RNF125, SS18L1, TMED9, ZNF502, BPNT2, PPP3R2, LGI1, IRAK1, CRIPTO, NHLRC2, SNX21, TYSND1, ISG20, PVRIG, CLCC1, CNP, MCMBP, DDX5, GDF9, FOLR3, RPL10A, NDUFA6, KCNN2, TRPC1, TBC1D22B, NHSL3, SCARA3, GLCE, C1orf105, TOMM6, MBLAC1, VNN2, TMEM115, FBXW5, SRPX2, SNX22, CD72, TKT, FNDC1, SUMO1, AHNAK2, AKAP3, THAP3, UBXN2A, PCBP4, PRKACB, ADGRA2, ZNF546, ZNF169, OR10H4, CD58, ANKS6, SSX7, PCBP1, OR11A1, HLA-A, PATL2, C3orf52, HLA-B, PRDX1, MAPK7, RUSF1, UGT2B7, ZFAND3, ADSS2, LBP, RCE1, MANEAL, MIMS1, POT1, ALX3, INF2, ACOT12, PROM1, PP2D1, TMEM258, KIR2DL3, TMEM79, ACOT8, RBM45, MMP3, HEXD, GLTPD2, ACTR3, AIMP2, REEP5, QSOX1, WFS1, SLC8A1, CALHM1, CLEC2B, WDFY2, SLC31A1, KRT16, WDR11, PGBDF, LYPD1, GPR18, DCUN1D5, FST, METTL3, SLC5A2, TNFRSF11B, ARL17A, LAMTOR4, LYPD3, CD44, MAPK12, MRPS33, MRPL16, ATF7IP2, CCDC57, OR6B1, SPATA31G1, FLNA, SPMAP1, SEC22A, IFI6, FNDC3B, TSHZ1, GABPA, FCMR, TMEM236, GNA14, MKRN2, PCOLCE, SUN1, GPR85, APP, UBXN1, PDE7A, VIRMA, ARF1, CCN5, MDGA2, APOL3, MKNK1, SC5D, HLA-C, RNF4, DBH, CLCN7, GREM1, UCHL5, TAF9B, MGST1, PENK, TSPYL2, CRYBA2, ACSL4, DPH7, USP39, ZKSCAN8, CDRT15L2, TRIM64B, MRPL22, CADM1, ATXN1L, VCAM1, SYCN, ZBTB7A, APOM, EFHB, UBAC1, GRN, ACTC1, EPS8, MIB2, HRH3, IFNE, WDR70, CNTNAP4, PTPN13, COG5, ITM2B, GNPTAB, DNAJB1, S100G, NEXMIF, ZNF804A, HSPA8, DRAXIN, ASTE1, SPEM1, NAMPT, EIF3K, KANK4, OR3A1, PDLIM4, TBC1D17, GAPDHS, TUBGCP2, SUCNR1, CANX, ERG, GUCY1A1, CASKIN1, GNPTG, TTC39C, PYGB, IGFBP4, WDR5B, EEIG2, USF2, TSC22D1, PNMA1, SHOX2, UPF3B, TMEM127, GPRIN2, NODAL, MRGPRX4, WDR5, LILRA2, ZNF566, DYNLT4, IER2, ZNF395, NFE2L1, SNX2, KRT18, CTSB, COA3, SSX2IP, EIF1B, POLDIP2, SDC4, SLC26A1, SLC24A3, FAM117B, SFRP1, MROH8, HEXB, PYROXD1, ACTN1, ADRM1, KMO, DDX21, PTOV1, CCDC73, RAB11B, RECQL4, MYH9, ZNF471, IFNGR1, DIPK2A, HSPB2, NOX4, LRP10, MMP14, SPCS1, ABHD12B, RPF2, RUBCNL, DYNC2H1, RMC1, TCTN1, ARG2, LRRC24, MARCKS, DCTN2, DDB1, IFT27, LAMTOR3, PRRX2, FGFR1, ZNF740, WDR1, NBR1, SPDYE6, ORMDL2, CPS1, PCDH19, TARS1, MPZL3, C1orf87, MRPS27, ARHGAP27, CAMK2N1, NTN1, GLS, PTPN21, TIMM21, HMGA1, UTS2, DCAF13, GMEB1, TMEM126A, EEF1A1, ATP8A1, COXFA4L2, KRTAP4-7, DDX19A, SPDYE3, COX15, PAX8, TMEM132A, CLCN5, BNC1, ADGRL3, PNPLA2, PDIA4, CH25H, CHTOP, SLC1A7, TUSC1, CYB5R2, NKX2-3, OTUD7A, CDCA7L, GSDMD, GPR158, OSCAR, ZNF229, THEM5, KRT222, C8orf89, CDH6, DNTTIP2, KIF5B, EIF4G2, SLC2A2, MT2A, GYPE, GDI1, RAB5IF, GALNT16, SPIN2A, IL22RA1, BID, FEZF1, PIGB, GAGE1, CDK2AP1, PDCD1, OR52W1, CD63, PLXNB2, SF1, ABHD16B, GRIN3B, PATE2, CCDC120, SMTNL2, PLCXD3, GIPC1, SLC30A3, VASN, HSD17B1, PSMB6, BNIP1, URI1, RETN, CCR6, SFRP4, CRIPT, ECH1, KRR1, SCRN2, SHPRH, DLK1, FZD4, RPN2, FRRS1, CD1E, FADS1, SFT2D2, ZNF431, WDR89, TIMP1, KDM5A, SNX10, ARK2N, CABP1, LY6E, ABCA6, OR1J2, AKAP12, CYB5B, TENT4B, RND3, HMCN1, VPS33A, RNASE12, H2AC13, GRAMD1C, WASL, ABRAXAS2, SOAT1, ZNF234, BCKDK, NQO1, GALNT8, BSPH1, CCM2L, CNN2, MRC1, SNAI2, NCKAP5L, UQCRB, TMEM92, LAX1, DEPP1, ZPBP2, DNAJC5B, ANPEP, CIMIP2A, NINJ1, RAB40B, SLC2A4RG, DDX10, TRIB1, OR5P2, RBSN, NOL8, XRCC3, RESF1, AIMP1, FUT5, ENPEP, LSP1, GTF2A2, STAT1, IMPG2, TOMM5, TDRD3, PIN1, GALK1, MPZL1, GLIS1, ANP32E, OTUD5, EIF4G1, CENPB, ATP6V1C2, HMGA2, MTREX, JKAMP, TMT1A, DNM1, CALML6, CXCR1, HSPBAP1, TWF1, NRIP3, BBS9, FAIM, CYP1B1, NAPA, B3GNT9, RPN1, TMEM196, OR1K1, RRBP1, SLC17A1, GIPC3, CFAP210, OR8I2, NSD3, PRKAR1A, MSANTD4, VPS26C, MYC, NIPA2, RHOC, NLGN1, SMO, CAVIN3, SEC16B, SLC1A1, G6PC3, MARK3, TMED3, MPC2, FOXO1, UBR2, FASTKD5, KCNRG, NRP2, MYEF2, B2M, OR5AS1, PFN1, SLC43A3, COL6A3, ATG7, ZNF329, AGTPBP1, ERGIC1, LCP1, AQP1, BEST1, CXCL3, CRADD, SRSF7, POLR3H, OAF, EGFL7, LCTL, UACA, BAD, DNAAF2, USP47, UGT2A3, SLC5A7, SSR4, THBS1, GUCY2D, HID1, CROT, EGR4, OR4D9, METTL2A, LAMA2, TGFBI, SUMF2, STC1, ENDOU, TLR1, HJV, OR1A2, HIGD1C, FSTL1, CCL2, MGLL, SAMD13, FOXH1, ENDOG, WNT5A, TMSB10, ALDH1A3, YTHDC2, AMMECR1, GOLGA6L4, TMEM140, OR4D6, AP3D1, FRMD4B, SYT5, H2BC13, CA2, GNAQ, IFIT1, SRPRA, HMG20B, GPC6, GARIN5A, S100A4, BLOC1S1, DROSHA, ST8SIA4, CYB5R3, TMEM204, COL10A1, HYAL3, DNAH12, STAP2, MT1X, MT1F, DNASE2B, STARD13, SLC35A3, PLTP, INCA1, IGFBP7, CTDSPL2, CEBPB, DPH1, DUS4L, NPDC1, METTL1, SRM, TAB3, ZNF438, PDHX, ANKAR, DYNLRB1, ZNF80, TMEM179B, CER1, SLC9A3, SPATA31A1, HLA-DQA2, FN1, NR1H3, PRORP, TPP2, PIGF, NUSAP1, SMCO2, GSTP1, CDX2, MXD1, SAT1, ABO, PHAF1, IRF1, SMAD7, GLTP, PRKN, LRFN4, PSMC4, SDCBP, PPCDC, FLRT1, TICAM2, DCHS2, DIAPH3, HPCA, GMFG, CLEC6A, AEBP1, GCSH, DNAH6, TTC32, CD59, HDGF, MED31, KIR3DL1, TRAPPC12, TEF, SERPING1, TBC1D31, TDRD15, STOML1, MFSD11, FH, FNBP1L, KRTAP5-8, SH3YL1, HELLS, YIPF1, VPS28, TCAF2, CLCA4, DNAJC3, CFL1, C1orf198, C12orf42, DZIP1, CA12, GADL1, GPX3, ACSS1, CLEC11A, FADS3, VGLL2, GAST, WAS, GTPBP10, TLE5, RGS18, STK32A, TPBG, RBCK1, ATF4, MIER1, AIRE, FTL, NONO, PDZRN3, CPE, TNFAIP2, CKAP4, TOR1AIP1, CALR, RBM11, SIRT6, C2CD4A, RNF123, PAK5, GOLGA8N, SPRR3, RUMY1, SLF1, CFHR2, CLEC4E, COCH, APC2, G0S2, RPL18A, FBXO40, PKM, CLOCK, ITIH4, CD276, PIK3C2G, PHF20, PHKG1, GPR87, USP7, MORN3, PHACTR4, CCDC152, EPCIP, SLC25A33, KBTBD8, KLK5, NRP1, SLC7A2, POMZP3, LRRC8A, SFRP2, FAM135A, WFDC2, RASD1, MT1H, KCTD3, ANKFN1, ZHX3, CSNK2B, CXADR, TGIF1, IL24, GPR137C, URAD, R3HDM4, GPC3, PHEX, WDR83, SCPEP1, SMYD1, NOC3L, TRAPPC8, KLHL15, TMUB1, TMEM237, METTL4, TOR2A, LMX1A, TEX14, BROX, TMEM220, IPO8, NDUFS8, CRACR2B, NUTM2A, CHI3L1, LETMD1, GAB2, SCMH1, S100A6, SELENOM, RAD23A, SPATA24, SHCBP1, CCNE1, CCDC196, CIDEB, STAMBPL1, SERPINB2, ATP6V0C, NPEPL1, TMEM158, CHST6, PRAP1, BRCC3, SPG7, IL6, CALU, HOMER3, TEKTIP1, RBBP4, SLC4A2, VCPIP1, SMCHD1, SPATA31D4, SCLT1, ACTL10, KLHL33, MIS12, CHPF2, GRINA, REEP1, ANKRD49, CRISPLD2, TCF4, MUS81, SIL1, OR4C3, PID1, EMILIN2, AIPL1, VANGL1, IL1RAPL1, PLEKHD1, SCGN, LGALS1, LILRB5, SCN3A, NFKBIA, CFAP73, SLC22A7, GPD1, INTS4, AQP6, WNT16, CIMAP1A, C1QTNF1, PCDHB5, ALB, HSPB7, S1PR4, COL3A1, SLC9B1, CACFD1, KCNJ15, SNAPIN, RTN4R, MRNIP, EMC9, SNAPC5, AKNA, RAD9A, AXDND1, DAOA, SLC30A4, DCAF1, MUSK, PPM1H, FCRL6, TEDC1, RPS19, TBX3, KBTBD2, COL19A1, DACH2, GNG11, SLC35D4, VTI1B, RFX6, CCN2, HMG20A, AP2M1, ADCY8, MSTN, KLK4, PIM1, FUT8, OR10H2, SH2B3, GH2, GNG3, DNASE1L1, SYNJ1, TECRL, UBE3D, HNRNPA3, GABRB3, DSTN, NPAS2, SYTL4, ZNF512, SDF4, PEX10, VPS33B, TGFB2, FADS2, SRC, TIMP3, LEMD3, FOCAD, KRTAP13-4, SPNS2, YIPF2, PIDD1, CTRC, NT5M, LMAN2, GCNT3, TFAP2B, HEPN1, BLTP1, NSMF, DPPA4, TPTE2, C3, DRAM1, PDGFRL, CCDC27, PPP1R16A, TPST2, POLR2B, YY1, GRIA2, CDH8, LMO4, CYRIA, OR51L1, SNCB, SMARCE1, TNFAIP3, PRKRA, STARD5, NSMAF, METTL24, ENTPD7, RCC1L, CXCL8, GPBAR1, ISOC1, ZNF846, NEUROD4, SRPK3, UBD, ELAVL4, C6orf163, PPP2R2A, TRPA1, DNM1L, GCC1, KIF4A, AMIGO3, PHPT1, NARS2, SUN2, KCNJ6, GFAP, SLC7A1, FAT1, MTMR12, ZFP36, SLC38A10, OR7G1, LY6G6F, PTGS2, IPO11, RAD17, CCND1, RNF141, UTY, SYCP3, F2RL3, IARS1, MTMR4, PABPC1, H1-0, APH1B, TRIM56, CSF1, FBLN5, SKOR1, NFKBIZ, KHK, SLC9D1, MAFK, VAMP2, PRDM14, ARID3C, CMTM5, CFAP126, SERAC1, NTAN1, NCDN, SULT1C2, CD37, RBM15B, PI16, DLG3, PLPP7, PINX1, TIGD6, ST3GAL1, TMEM243, USP38, SMIM10L1, OR4C13, FAM107B, TMEM102, GNAI2, MMP13, MAP2K2, HYOU1, ZNF28, OR6C65, FAM219A, FIBIN, HOXD8, PLAAT5, ABHD10, IL17RB, EIF4E3, ACAN, FASTKD2, CP, UBR7, B3GNT6, HSP90B1, DCLK3, ZNF215, C17orf58, ZHX1-C8orf76, CALCRL, GLO1, PDIA5, SPATC1L, CHST2, RBMS3, IARS2, UBL3, TMEM200C, OR52K2, ADAMTS20, TGM2, TMEM168, TAAR2, GRSF1, ZBTB18, IGFBP3, PRP4K, RPA1, FOXD2, NBN, CXCL1, CPSF1, MMP1, RTCA, RAB37, ZYX, CAP1, SULT1E1, RNF186, WARS2, CDH3, DMXL2, FBLN1, EPHA2, STUB1, CAMK1G, ACKR5, OR3A2, BCCIP, CTNS, SLC22A3, ACTA2, TRIP10, RNF175, SERPINE2, CXCL6, SULT1A1, IER3, ARHGEF11, JMJD4, PDPN, TAPBP, ABCA5, SUPV3L1, CCDC85B, MMP2, EPSTI1, LENG9, SUSD3, S100A13, UGT2B28, ESM1, EYA2, MYL9, MSC, MMP12

Column: ADVS-9-2105909-s002.xlsx-Table_S4_all_DEGs-Unnamed_10
Caption: much higher collagen type II (COL2) and aggrecan (ACAN) expression (Figure 2e; and Table **S2**)  Supplemental Table 1  Click here for additional data file
Genes (1070): PJA2, NFKB1, KDM5B, MAB21L2, RGS7, AAGAB, EBLN1, ATP5MF, PLA1A, OR10A7, H3C2, NIPSNAP2, KLK3, MRGPRD, LEMD2, CCNB1, AQP8, HDGFL2, TAL2, SLC43A1, ZNF575, SLC25A34, ERO1B, FSCN2, DHX36, RHOQ, OR51F1, GDI2, USP47, CRELD1, NIPA1, PSMD6, PLCD3, ING3, DCTPP1, ACKR5, GSC2, HK3, COL6A6, SSTR3, NR2F2, RPRML, CCDC14, MTSS1, VMP1, TMEM170B, TINCR, EEF1A1, CD19, AGAP4, PROK1, GALNTL5, VAMP7, EFCAB12, DPM2, CCNI, DHX37, PCDHGA11, PCDHGA9, DUSP21, RHOT2, ZNF490, DNM3, E4F1, SOCS2, IL15, RAB40C, GPR37, ANKRD13C, PRSS48, RICTOR, GOLGA8J, IL1RAPL1, SLC35H1, HSD17B1, CDK5R1, FAM133A, ZNF544, CYP3A43, MTHFR, MAN2A1, OR7D4, ARL16, ARAP3, FTL, PHAF1, HPGDS, B3GNT3, CIBAR1, ZSWIM9, LPGAT1, RPL22, NRG4, FBXO3, CHRD, STK16, STOX1, GSS, TRIM54, ZNF423, PFKL, ZNF107, ZFP30, ALDH1A2, TMIE, DERL3, TBC1D2, ZNF502, FAM135A, SLC22A16, ZNF195, UBALD1, OR8J1, IP6K2, ZFX, PCNX4, KCNA3, MAP2K7, VDR, TMPRSS3, KRTAP1-3, TBX18, NEUROD6, STAMBPL1, MFNG, CLDN3, KCNJ4, SLC35B1, CAMK1G, GGPS1, IFTAP, ITPK1, DRD1, GGTLC2, PCLO, MMS22L, FAIM, B3GALNT1, YWHAE, ZCCHC9, HLA-DQA1, ZNF90, CD248, COPS6, TULP1, SNRNP48, SIRT7, METTL14, MALRD1, SOAT1, CYB561D1, SERPINA6, IDH3A, SLC67A1, GRB10, PCDHB10, NDUFA2, IGSF23, ZNF658, PSAP, RFPL4AL1, RNF123, ACTL8, STAT5B, DNAJB12, PDE7B, TMEM72, MFAP2, BBS1, GART, TAF5, AQP12A, UGT3A2, PRDM8, SEMA4A, GPNMB, SLC39A1, GPM6B, MTERF4, PRDM6, PIK3R4, CREB1, FADS1, HYAL1, CCSER2, NLE1, ZSWIM3, ROBO2, CRYAB, LRRTM1, GRIN3B, MMP11, NEBL, NBPF4, TTC9, LCN10, PFDN1, GALR2, ALOX5, COMMD9, JRKL, SERPINE1, FAM167B, BPNT2, MRAP, PDS5B, ZNF439, GAS2L1, EFNA1, KRR1, TM9SF3, ADGRB3, LILRA5, TMCO4, PNLIPRP1, ESRRB, PRSS21, FIRRM, TVP23A, PDCL3, TMEM129, ZNF140, FRYL, OGT, KRTAP10-8, SPMIP5, TMEM64, BRICD5, MDM2, OR2T3, BAALC, EXOSC2, ACSM5, PPP1R3D, CHRNB3, C3orf70, PRICKLE4, BICD1, OSR2, BLCAP, TNNT3, PCDHA11, SIGLECL1, TDRD1, SPIRE1, PYGO1, SYT10, SPP1, YPEL5, DPP3, OR2W3, SAXO4, SLC25A10, ZNF484, MATCAP2, CASP8, TLDC2, NFATC1, BBIP1, IRF5, GDF11, SLC26A4, RHBDL2, NLRP10, TNFSF13B, GALNT6, NUP153, LAMA4, KRT8, FUT5, RBM39, IL1R2, TTPAL, PCDHB15, HERPUD2, AKR1A1, RTTN, LTC4S, PYDC2, LIAS, EEF1AKMT3, TMEM35A, OR4K15, ODAD1, TSEN54, USP45, GZF1, ARHGAP27, MAP3K20, KIAA0319, FANCM, HEY1, ISX, B3GNT6, RNASEK, SMAP2, SMAD4, TSPAN16, ORC3, ZNF493, SPARCL1, OR6C76, HSPA8, TEX22, MRPS18C, LDLRAD1, STEAP2, IRGM, GLI4, OGFOD1, SENP7, APOBR, RPL7, CLTB, TRIM29, ELF3, EIF2S3, UBQLN4, TSPAN1, KIF17, PODNL1, TMED4, ADAM21, KRTAP4-7, TRPV5, PLA2G6, DEFB125, IL17RC, MYL10, FRMD5, RPL13, VTCN1, MUC6, DDT, ZBTB25, TUT1, PTDSS2, NTRK3, SSTR1, TMIGD1, FKRP, IL4I1, GET1, UPP2, RPL29, PKN3, NR4A1, CDH20, EFNA5, GSTK1, PIP5K1B, REEP2, OR3A3, POU6F1, AMHR2, POLA1, CLN6, TMEM147, FXR1, RP1, MLF1, OXT, STK33, OMD, HASPIN, SHISA4, DNMT3B, FOXL1, SOX15, ZFTRAF1, TNS4, ELMOD1, EPM2A, ACTN3, SMS, DDX24, TMC8, BSX, ZNF737, CLPSL1, TUBB6, SHISA8, DNAJA2, PHLDB3, RPSA, DMC1, SLC16A4, XRCC3, IL1A, TBCK, MYO3B, CAMKK2, OSBPL8, LDHAL6B, WAS, GABRG2, FAM229B, ZCCHC12, BOD1, ZFP36L1, PPP3CB, AMD1, ENKD1, IFFO1, EFNB3, MUC12, STT3A, MRPL28, SERPINB5, PCDHA9, NCR3, UBE2W, CRIPTO3, EGFL7, CYP4B1, GPIHBP1, CRTAC1, MRPL57, MFSD2A, GDPD1, CEACAM8, GEMIN5, COL5A3, POLR2L, APRT, SERPINA5, SETX, CRPPA, OR2F2, CYB5R5, DERL2, C1QL1, ZNF397, ANKRD33, TICAM1, CTSD, UBE2QL1, NRROS, ISY1, PPIB, WDR89, ABCB8, SLC1A2, GNB3, FLRT1, AMPH, ZNF776, MGRN1, TOMM20, ACTR3, OPRK1, AQP2, TMEM41A, DEGS2, SLC25A37, MBNL2, MRPL16, BMP6, LLGL1, NAA40, KRTAP3-2, PTMA, ANKRD50, CNBP, NCR3LG1, DGKA, C1QTNF3, LRRC37B, PTTG1IP, COLEC10, YIF1A, NLRP11, JAKMIP2, BATF2, TNFRSF21, MIS18BP1, LILRA4, SLU7, LMBRD1, MRPL43, SLC16A3, KLF6, LHFPL5, ACP5, FAM107A, OR5AS1, PUS10, KAT2B, HCN1, BRD2, ATP2B2, PAOX, SLC5A2, HPSE, PISD, TEX29, KIF22, ADRA1B, PREP, SMAP1, OR5D13, RINL, SCGB2A2, MT2A, GFRA3, C12orf75, UBA7, DACT2, CSPP1, EFNA2, C1QL4, TNFRSF13B, PRSS35, PPP1R1C, ATF7IP2, NCR1, STX18, USP9Y, ESRRA, GAPT, SLC3A1, GDF5, AKAP19, XKR3, UBE2N, CYP11B1, AMZ1, VN1R1, GRIK2, TRIM28, RTN4RL2, TNMD, NFKBIA, ACYP2, CIITA, SMARCE1, BRI3BP, DUOXA2, GABARAP, PEX12, PEBP4, DYNC2LI1, CTDSP1, OR10P1, PDE6A, QPCTL, USP35, GPR25, PRMT2IP, TNNI1, PRRT3, KLF4, HSPB6, SQSTM1, PRG4, RAB11FIP3, OR2B3, SPANXN4, PYCARD, SARNP, ACSF3, DBNL, PYROXD1, TMEM87A, KCNJ6, LILRA2, EIF4E3, UGT8, MYC, RTRAF, POLR3H, EMID1, ATG16L1, KCTD20, HTR1F, GAB4, ZNF527, GPR101, LBX1, MCF2, CEP135, SLC25A12, DEFB135, GLYAT, TUBB, DENND4A, ART1, CD37, RALBP1, ACTR8, PTGER1, AKR7A3, FAM81B, COL28A1, HLA-DMA, DHRS11, CYP4X1, OR8G5, SMUG1, DLL4, SLC45A2, BAAT, RAB9A, PDHB, SLC44A5, SULT1C4, ZNF557, ATP1B3, PSAPL1, CCDC158, TMEM89, RNF26, DRICH1, FOXD4L5, WDR46, ARHGAP33, SLC2A4, GRP, DYDC2, HNMT, TUG1, TMEM256, BRD7, XRCC1, IL18BP, NEO1, TAF11, PCYOX1L, CDSN, CLIP2, PHF20L1, HMX1, PPP2R3B, C10orf88, CHI3L1, FBXO42, PCDHGC3, FOXP4, NEU2, LRRC8A, SNPH, GGT1, PCDHGA10, THOP1, ZNF418, PRKCI, MPDZ, ABHD17C, DLEU7, SLC10A7, IBA57, IL3RA, PPM1L, FANCI, SEC22C, SERTM2, EPS8L3, ESYT2, MEIOB, ITGA3, LTBP1, RNF151, TAS2R50, ESRP2, SEMA3D, CIAO2B, LTA, CYREN, MCAM, BTBD8, CHMP5, APOBEC2, B3GALNT2, AMH, ATP6V0C, ZFP92, ADRA2C, KCNC2, MT1E, SLC35F3, GPR3, OR1S2, NCS1, ARHGAP24, INTS8, KRTAP5-8, C2orf69, NEFL, PAX2, VAC14, FTO, PANX3, TBL2, SERPINA9, ATXN7L3B, GPR52, PHLDA1, KLRG1, ALS2CL, PAQR3, NIPAL2, C1R, WDR48, UNC5D, GSX1, PHPT1, FOCAD, NFATC2IP, CBX8, FOXD4, SHMT1, CAVIN3, HCRTR1, TSPOAP1, SLC22A12, UCHL5, SYT3, CRLF3, ORC4, FEZ2, OR13J1, VDAC1, KRTAP22-2, C6orf141, PRAMEF7, GPR62, TMEM45A, SARS2, SCNN1D, RBM26, CSTF1, TAS2R60, PPDPF, AKAP1, SHANK1, SLC13A1, PCDHA12, ZSWIM5, SPACA3, B3GALT1, BICC1, PRH2, COL3A1, CCR7, ZNF132, CLTC, CFAP44, SRD5A2, ADM2, RPSA2, TECPR2, FEV, TCEAL6, GRM1, CABYR, DNAJB5, TRIM77, TRIML2, ORC1, BCL7C, SPAG4, OR4X1, CCDC110, LY6K, H2AZ2, TFR2, OR1J4, RPL10, STX1B, RBBP9, RGS19, GJB6, ATP5F1B, PRSS53, KRTAP1-1, SMC1B, ZBTB47, ASCC2, LCN2, QKI, RAI1, GPR82, MUC5AC, LEFTY1, PBRM1, KLHL41, E2F8, TENT5D, AKAP10, COX14, CTDSPL2, PSMA2, EIF1AX, AKR1B15, ADGRF4, MYH3, KCNT1, ATP6V1F, ZFAND2B, MAP7D3, TMEM234, PIP4K2B, AGTRAP, PAQR9, SMIM15, PAX7, RIOK2, C19orf33, SLC25A13, ARL5B, ZNF7, GNG5, PEX26, SLC26A3, RGS10, RAPGEF3, FAM47C, DQX1, KRTAP6-1, ALDH7A1, ZNF12, TPRX1, ZFP37, CATSPER2, OR8B3, FHIP2B, CXCL3, SLC1A1, IGLL1, FBXL18, SFTA2, CAMLG, DUSP15, UPK3A, SCRN2, CYP1B1, VAMP2, CABP7, SS18L1, TMCC2, KRTAP10-12, HEXIM1, PTCHD4, GDF7, GPM6A, NDOR1, WFDC6, SLITRK4, KIF5C, NINJ1, TCOF1, THAP3, CSH1, MCTP1, ING4, MYBL2, ERI3, MUTYH, CLDN19, HOXB1, GATC, SHISAL2A, PDGFRB, ENO1, SLC29A4, CASKIN2, TBC1D22B, SUPT20HL2, RHPN1, PKM, GAB2, SLC50A1, RASD1, OR56A1, PTPN13, MUC3A, SYT14, VILL, UBE3D, CUTA, S1PR4, DUSP16, CCDC121, TPPP, C8orf58, RPL26, ZNF506, NPIPB3, PIGL, OR9G4, SEMA3A, SDCBP, EIF6, RPS6KB2, C22orf23, TGFBR1, MICU1, OAZ1, MAPK12, OR6C6, SPI1, PKNOX2, MC4R, GNG2, TNFRSF10B, CLVS1, FAM186A, CCDC87, VKORC1, PITHD1, ST8SIA3, EIF2B1, FAAH2, NOM1, SECTM1, RIBC1, LAMP2, SCGB2A1, OR2C3, MYBPH, NINJ2, GJB4, MC1R, ZNF772, C1QB, CIAPIN1, GRM8, GFY, MOK, UBE2S, RAB27A, EIF5A, THSD7B, FCGBP, C8orf48, DENND6B, IPMK, KCTD10, NOP16, NOL8, CIMAP1C, GCNA, RAD9B, RLN1, SERTAD3, CDK5RAP3, BCL2A1, PPM1F, HNRNPM, SOD2, DCTD, PES1, SLC35A3, ASAH1, WFDC10B, IFNL1, MAGI3, ORMDL2, CCL19, CENPE, LMO3, TRIM49, PPIL6, COL6A3, CCDC9B, EPOR, POTEB3, ANKRD13B, POLI, MCPH1, SIGLEC1, DAPP1, ESS2, MVB12B, ELOVL6, FBXO33, RNF216, BCAN, GPS2, RAMP3, PTPN5, FOXE3, FARP1, MAPK6, ANKRD2, CASTOR1, HOMER2, OR4C46, ARL3, ARHGAP36, MRAP2, VSX2, MSH6, CXCL5, PIAS3, PYGO2, TLCD3A, LGALS9C, F12, CCDC178, L3MBTL3, HOXA11, ZNF672, SLC6A9, EFHD2, PPP1CC, L3HYPDH, GYS1, CCNY, TMSB10, IFT56, RPL7L1, F2RL1, LAMC1, SURF4, GPR150, PSMB7, NECAP1, WNT6, PROCA1, DCST1, PRR15, KCNK13, SOCS3, RNF31, PTRHD1, MCOLN1, SH3RF2, VPS8, LYSMD1, SLC16A13, SYCE2, DNAAF19, SLITRK6, MMP13, MTHFSD, HIGD2A, SENP3, POTED, IFT57, DND1, NAALADL1, SLC25A23, TPBGL, PRKAR2B, SNCA, KIFC3, KRT71, ZNHIT2, ARHGEF12, FANCD2OS, FLOT2, TBX2, DAGLA, KRT39, SSBP2, NPIPB5, C9orf57, ABO, KANK4, MFHAS1, NLRP1, CTTNBP2NL, KCTD12, PEDS1, TAAR5, HOXD11, CYRIA, MICOS10, PLCB3
